Paper: PMC4159863
Gene lists read by software from the paper's tables and supplementary files (Rummagene). Names were converted to human gene symbols, whatever the organism studied; row order is not kept.

Column: ijms-15-14475.nxml--Targets
Caption: mitotic separation, and discuss the implications of such findings in the context of cancer (**Table 1**)  MiRNAs involved in regulation of genomic instabilityWIP1E2F2, CDK1, CDK4H2AXAURKBPIK3R1 and CDC42CCND1, CCNE2, CDK4, MET, MYC, and SIRT1RAD51PLK1ATMPRKDCp21CCND1MXD1P53MLH1, MSH2, MSH6, TERF1BRCA1BRCA1 and BRCA2RAD52p27LATS2, CDK2, CCNA1RAD52 and RAD23B
Genes (13): RAD52, PLK1, MXD1, PRKDC, BRCA1, PPM1D, H2AX, TCEAL1, CCND1, TP53, AURKB, RAD51, ATM
